Source: Rummagene, which extracts columns of genes from supplementary tables. Genes are given as human symbols even where the study used another organism, and not in the table's order.

Genes (9): CREBBP, RGN, CDK1, PRKCD, PRKACA, GFAP, PRKCA, ACTA2, HGS
Column: PJMS-36-782.nxml--Gene_symbol
Caption: mapping of GFAP and ACTA2 interacting proteins with their chromosomal location was shown in **Table-I**  Gene Mapping and Biological Pathways Enriched in Interaction of GFAP and ACTA2 shown in Fig.1PRKCDHGSPRKCARCCDK1PRKACAGFAPACTA2CREBBP

Paper: PMC7260937
